Paper: PMC12458940
Gene lists read by software from the paper's tables and supplementary files (Rummagene). Names were converted to human gene symbols, whatever the organism studied; row order is not kept.

Column: media-1.xlsx-Table_S2_BA1_BS1_Values-Supplemental_Table_2_ClinGen_VCEP_specifications_and_DAFT_MAF_values_for_BA1_BS1_variant_curation_rule_codes
Genes (84): ABCD1, ACTA2, ACTC1, ACVRL1, APC, APOB, ATP7B, BAG3, BMPR1A, BRCA1, BRCA2, BTD, CACNA1S, CALM1, CALM2, CALM3, CASQ2, COL3A1, CYP27A1, DES, DSC2, DSG2, DSP, ENG, FBN1, FLNC, GAA, GLA, HFE, HNF1A, KCNH2, KCNQ1, LDLR, LMNA, MAX, MEN1, MLH1, MSH2, MSH6, MUTYH, MYBPC3, MYH11, MYH7, MYL2, MYL3, NF2, OTC, PALB2, PCSK9, PKP2, PLN, PMS2, PRKAG2, PTEN, RB1, RBM20, RET, RPE65, RYR1, RYR2, SCN5A, SDHAF2, SDHB, SDHC, SDHD, SMAD3, SMAD4, STK11, TGFBR1, TGFBR2, TMEM127, TMEM43, TNNC1, TNNI3, TNNT2, TP53, TPM1, TRDN, TSC1, TSC2, TTN, TTR, VHL, WT1
